Paper: PMC4062052 (part 1 of 2)
Source: Rummagene, which extracts columns of genes from supplementary tables. Genes are given as human symbols even where the study used another organism, and not in the table's order.

Column: gm550-S4.txt--ID
Caption: The complete results of the coexpression analysis are presented in Additional files 2, 3, **4**  Additional file 4Coexpressed gene pairs in the discovery data set (replication study): untreated  Click here for file
Genes (164): KERA, PPP1R16B, HMMR, PECAM1, LDB2, MZT2A, PBK, ICAM2, FBLN1, MEF2C, CDKN1C, FKBP4, ITM2A, GIPC2, CFI, ARL3, CDKN3, DLGAP5, KIF11, TIMELESS, RACGAP1, ECM2, ABCA6, ZFPM2, CCNB1, SYNE1, TACC3, DCN, KIF2C, BUB1B, ZCCHC24, ORC6, HJURP, WWTR1, DKK2, ZEB1, FBLN5, TTK, FOXO1, NCAPH, MMRN1, ANK2, CENPF, SRPK1, GINS2, CXCL12, C1S, TSPAN7, AURKA, RCBTB2, CHEK1, AKT3, PRC1, RRM2, MREG, ABCB1, UBE2C, TGFBR2, AIMP2, IGF1, CRY2, ASPM, KIF4A, NAP1L3, MECOM, DEPP1, CELF2, TK1, CFH, PRELP, GEM, KCTD12, SERPINA3, CAV1, CHST8, FAT4, KIF20A, ATAD2, ADGRA2, MRPL17, NDN, MCM2, NCAPG, NRN1, NDC80, SOCS5, TMEM140, MAPT, LHFPL6, ADD3, ADRB2, MEOX2, DTYMK, CCNA2, SFRP4, PAICS, KIF15, ECT2, CEP55, KIFC1, CLU, MFAP4, SPRY1, ALDH1A1, POLE2, OGN, FLRT2, C1R, SPARCL1, PLCL2, CTPS1, MAD2L1, RCAN2, TOP2A, PAFAH1B3, DPT, POLD2, HNRNPAB, FGFR3, RASSF2, PIMREG, COL16A1, PTGFR, AKR1B1, FHL1, DNASE1L3, PMAIP1, HECA, SLIT3, PDGFRL, FSTL1, OIP5, KPNA2, PLEKHF1, IGFBP6, IL33, ZWINT, AQP1, TXNIP, FANCI, BIRC5, PRKCH, RGL1, ELN, EZH2, SNRK, TCF4, CCNB2, MELK, SPARC, JAM2, HMBS, FAM13A, CDCA8, CKS2, OLFML1, PIK3IP1, STMN1, PNRC1, LAMA2, CENPA, NUSAP1, PTGER4, ID3

Column: gm550-S4.txt--Symbol
Genes (161): IGF1, NDN, AURKA, POLE2, HMMR, TK1, GREB1, WDR12, TSPAN7, KCTD12, IGFBP6, SPAG5, PRC1, PLEKHF1, SPARC, FXYD1, SNRK, PLSCR4, ADGRA2, ZMAT3, MREG, PID1, AIMP2, PCLAF, ZEB2, MFNG, RACGAP1, AQP1, KIF14, HJURP, ZCCHC24, CCL4, MEIS2, MN1, BIRC5, FAT4, OGN, NUSAP1, CEP55, C3, UBE2C, CENPN, MZT2A, MAFB, ITM2A, H2AX, OLFML1, TTK, ASAP3, NAP1L3, KIF4A, CENPU, AKAP12, PECAM1, MEF2C, KIF11, OIP5, CCNB2, MRPL17, NRN1, RASSF2, MEIS1, IL33, C7, RGL1, CDC25A, PPP1R16B, CELSR2, KIF23, CCNA2, PRKCH, MAD2L1, TCF4, AKR1B1, SPARCL1, RAD51, SYNE3, RUNX1T1, ZEB1, P2RY13, C1R, SFRP4, COL16A1, SOCS5, ASPM, COL14A1, KPNA2, CCNB1, CHST8, RNF144A, SHCBP1, PBK, TGFBR2, CCN5, PTGER4, PDGFRL, LDB2, MZT2B, GINS1, TUBG1, FOXO1, TRIP13, MMRN2, TMEM140, FANCI, AURKB, FHL1, ANK2, MFAP4, C1S, POLD2, ICAM2, NCAPG2, ITIH5, KIF15, TYMS, DCN, SLIT2, JAM2, ZFPM2, GIPC2, ATAD2, CRY2, ABCB1, NOP16, TIMELESS, CDC6, SNTB2, DLGAP5, CFH, ARPC5L, STMN1, PIMREG, PRELP, CAV1, ESPL1, RECK, BUB1B, WWTR1, SSPN, PPAT, CDC20, ADD3, ID3, CDK1, TOP2A, LMNB1, CDCA8, PTTG1, NCAPG, SRPK1, CXCL12, GEM, CHEK1, SYNE1, CENPM, KIFC1, LAMA2, ECM2, FLRT2, MELK

Column: gm550-S5.txt--ID
Caption: complete results of the coexpression analysis are presented in Additional files 2, 3, 4, **5**  Additional file 5Coexpressed gene pairs in the discovery data set (replication study): letrozole treated  Click here for file
Genes (184): ANK2, DTL, PPP1R16B, C7, CDCA8, PAFAH1B3, KIF4A, NCAPG, WDR12, STMN1, MYB, LOC728392, FBLN5, NUSAP1, CFH, ELN, LHFPL6, AIMP2, KIF15, PID1, OLFML1, TTK, RGL1, PLSCR4, DHCR7, CENPA, PTTG1, RBBP8, DEPP1, MEF2C, MAD2L1, FHL1, BUB1B, CHEK1, POLE2, MCM4, FRZB, PGR, C1R, NAP1L3, TK1, SPARC, NDC80, PECAM1, FBLN1, TCF4, RUNX1T1, COL16A1, MMRN2, KIF11, AQP1, KCTD12, PAICS, PDGFRL, ECT2, SLC2A1, CELF2, CAV1, SOCS5, GEM, ADD3, ATAD2, ZFPM2, RCBTB2, RAD51, RECK, AKT3, PRKCH, NRN1, KPNA2, GIPC2, COL14A1, HECA, CEP43, FKBP4, CCNA2, MN1, SPRY1, SYNE3, HJURP, DTYMK, LAMA2, POLD2, MZT2A, OIP5, JAM2, TXNIP, NCAPG2, FLRT2, ICAM2, MCM2, CDKN1C, TGFBR2, MEIS2, HOXA5, ORC6, CXCL12, NCAPH, FANCI, SHCBP1, FSTL1, TRIP13, CCNB2, DLGAP5, WWTR1, RACGAP1, PTGER4, KIF2C, CRY2, PUS7, RRM2, KIFC1, FOXM1, CCNB1, ELOVL2, IGFBP6, ALDH1A1, PLCL2, CDKN3, IGF1, PCLAF, DCN, ZCCHC24, MEOX2, PTGFR, SPAG5, KIF20A, ZWINT, DPT, CENPF, FAT4, PBK, SRPK1, TOP2A, MEIS1, SFRP4, MYBL1, DKK2, HNRNPAB, MECOM, ZNF423, TACC3, KIF23, ARL3, PIMREG, HMBS, ABCB1, PSMC3IP, MELK, MRPL17, ADGRA2, RCAN2, ITIH5, NDN, CENPM, PNRC1, WDR3, ID3, H2AX, MFAP4, SPARCL1, MMRN1, SNRK, ASPM, AKR1B1, ABCA6, GINS2, AKAP12, UBE2C, EZH2, AURKA, IL33, CFI, ECM2, C5AR2, CTPS1, BIRC5, TSPAN7, SLIT3, SSPN, CEP55, HMMR, CKS2, FOXO1

Column: gm550-S5.txt--Symbol
Genes (163): PIMREG, NAP1L3, CFH, TUBG1, ZCCHC24, GREB1, PRC1, KIF14, CCL4, PTGFR, PCLAF, MEIS2, NKAIN1, SNRK, FANCI, ELOVL2, ARPC5L, ITIH5, CCN5, FLRT2, SYNE3, ADGRA2, CDC25A, OIP5, RUVBL1, NRN1, OLFML1, C7, ZEB1, ASPM, TYMS, PLEKHF1, FAT4, PAFAH1B3, LOC728392, BIRC5, WDR12, PTTG1, PECAM1, ZMAT3, CENPN, CCNA2, C1S, PID1, RCBTB2, HJURP, AIMP2, DLGAP5, BUB1B, RUNX1T1, AURKB, SOCS5, RASSF2, H2AX, TK1, MEF2C, KIF23, FXYD1, GINS2, SHCBP1, MEOX2, SLIT3, SLIT2, NOP16, FBLN1, RNF144A, MAD2L1, COL14A1, SPARC, ECM2, MN1, CDK1, WDR3, C3, CDC20, PDGFRL, SSPN, TOP2A, AKAP12, SRPK1, TSPAN7, ITM2A, SFRP4, AURKA, GINS1, LAMA2, CAV1, KIF2C, ALDH1A1, KIF11, MEIS1, ATAD2, CEP55, ADD3, DTL, RECK, KIFC1, SIAH2, SYNE1, KPNA2, NCAPH, MREG, RAD51, NCAPG, PTGER4, RGL1, MELK, GEM, PRELP, KIF4A, TGFBR2, STMN1, ID3, IGFBP6, TMEM140, SOCS2, HMMR, PLSCR4, NR3C2, CCNB2, GIPC2, MRPL17, SLC2A1, IL33, PBK, ICAM2, MZT2B, NCAPG2, KIF15, FOXM1, MFAP4, CA12, RACGAP1, NDN, TRIP13, TCF4, FOXO1, ESPL1, TIMELESS, NUSAP1, TTK, NEK2, IGF1, AQP1, MFNG, SKAP2, CENPM, DPT, KCTD12, ANK2, RRM2, CDCA8, CXCL12, ORC6, CDC6, JAM2, LDB2, PGR, MMRN2, CCNB1, ZEB2, C1R, CENPU

Column: gm550-S7.txt--ID
Caption: the coexpression analysis are presented in Additional files 2, 3, 4, 5, 6 and **7**  Additional file 7Coexpressed gene pairs in the replication data set: letrozole treated  Click here for file
Genes (46): FLRT2, CELF2, H2AX, HNRNPAB, PTTG1, AKT3, ID1, FBLN1, PPP1R16B, IGF1, FSTL1, TCF4, KCTD12, KERA, DKK2, OGN, ABCA6, PUS7, ECM2, KIF15, TSPAN7, HMMR, MN1, MEF2C, FANCI, RRM2, SYNE3, PAICS, KIF20A, PLCL2, C1R, KIF4A, ADGRA2, DTYMK, TYMS, KIFC1, MECOM, RACGAP1, ZWINT, LHFPL6, KIF11, FHL1, DNASE1L3, CHEK1, MEIS2, FXYD1

Column: gm550-S7.txt--Symbol
Caption: the coexpression analysis are presented in Additional files 2, 3, 4, 5, 6 and **7**  Additional file 7Coexpressed gene pairs in the replication data set: letrozole treated  Click here for file
Genes (47): GREB1, HOXA5, CCL4, WDR12, TIMELESS, DPT, PDGFRL, ITIH5, GIPC2, ID3, RUNX1T1, SOCS5, ESPL1, CDCA8, IL33, CCNB2, CDC6, C1S, KIF14, SPARC, SHCBP1, LDB2, TOP2A, FOXO1, HJURP, PIMREG, DLGAP5, TUBG1, FLRT2, PTGER4, FAT4, ZEB2, PID1, PNRC1, ZCCHC24, NAP1L3, ECT2, SLIT3, KIF23, SPARCL1, RBBP8, SSPN, PRC1, ADD3, SYNE3, C1R, AKAP12

Column: gm550-S3.txt--ID
Caption: applied. The complete results of the coexpression analysis are presented in Additional files 2, **3**  Additional file 3Coexpressed gene pairs in the discovery data set: letrozole treated  Click here for file
Genes (778): PCMT1, ANXA5, MRPL12, TNS1, LSM3, LRP1, EPAS1, KHDRBS3, ZNF224, ISLR, TOP2A, MTIF2, MYL9, GSE1, CCNB2, MCUR1, FBLN5, OSR2, CDH5, DENND2B, FBXO17, NEFL, C1QTNF1, TGFB1I1, BLVRA, RASIP1, AAGAB, MYRIP, C1R, CFH, FHL1, RELN, FAM171A1, GAS1, DLGAP5, AP1S1, RABGGTB, TOMM6, NUP43, SRPK1, STAB1, MARCHF5, KIT, FSTL1, GAS6, C2orf68, ERH, STOML2, ZNF106, DHRS9, ZCCHC24, ARL4C, IARS1, PACS2, DCP1A, MEIS2, KIF2C, C7, VDAC3, FOLR2, BUB1B, MRPL3, SERPING1, ABCB1, EFEMP2, SLC25A17, LPAR1, CPVL, SSPN, CEP43, DPYSL2, C5AR2, PROS1, COPZ2, UBE2C, DKK3, FUCA1, AKT3, TRAPPC3, FNBP1, PGR, CFI, ITPKB, SLC15A3, LMOD1, EGR2, HLF, EPB41L2, DST, FANCI, NDUFAB1, WDR3, PER1, HSPB8, A2M, SLC25A24, ABL1, RPS6KA2, MCM4, TIMM17B, FAT1, WIPF1, CLU, ATP5F1C, ACKR1, SYNE1, UBE2V2, GALNT12, PLAGL1, RFTN1, CCT3, BIN1, JUNB, PARP1, PCSK5, SEC14L2, CDCA4, PLXDC1, ECM2, SRSF4, ZCCHC14, MAPRE2, GRK5, LAMA2, DZIP1, PURA, PLPP1, RBM5, PBK, KIF20A, VWF, UVRAG, ABCA8, BRIX1, CKAP2, SASH1, SFRP4, MYH10, PTN, YARS2, RECK, NMU, CST6, SAV1, TPRKB, RGS2, CRISPLD2, STON1, C2CD2, S100A10, ATP6V1D, NUDT21, ORC2, NUSAP1, DIABLO, EMX2, MMP2, SLC19A2, DDX3X, MYLK, NCAPH, NDN, MFAP4, AEBP1, MXRA8, PTTG1, MTX2, NPY1R, GEM, CLDN5, MMRN2, DEPP1, ARID5B, QKI, TMT1A, NOL11, NISCH, VSTM4, TGFBR2, TIMM8A, P2RY13, MCM6, ALDH1A1, SYNE3, ECT2, PRPF40A, ITSN1, PDGFRL, FKBP4, SLC39A6, MOCS1, ETNK2, ATP1B2, NPR2, MTHFD2, H2BC12, LRRC32, RBBP8, FYN, CYB5R3, NIP7, RRM2, WDHD1, COL18A1, STAT5A, COL5A1, ITGAE, CETN2, DTYMK, PRKCH, FKBP3, AXL, PCOLCE, RUNX1T1, SERPINF1, OPTN, DYNLT3, MAD2L1, HMGB2, CSE1L, SNAI2, DUSP14, TSPAN7, FCER1A, HMMR, ATP6V0B, COX7A2, CAV1, TSFM, NXN, GLRX3, RASL12, APLNR, C11orf68, ATXN3, SSR3, MOXD1, GGH, KLHL3, DIP2C, SOBP, ABCA3, KLF2, ANGPTL2, EBNA1BP2, DPT, RAB38, NCAPG2, PIMREG, NDUFA7, ANKRD6, COL6A3, TWIST1, KIF4A, CRYAB, KLF6, ZYX, ATF3, ADGRA2, CD99, LRRC17, ADGRL2, PFKFB3, GJA4, TMEM43, CENPA, EPHA2, MRPS30, FAP, FAT4, AMOTL2, ID3, IFI6, COL1A1, DNM1L, ABCA6, SNX24, RMND1, NDUFB3, SUB1, POLR2K, LHFPL6, BMP2, KDM4B, GLRX2, PARVA, SPARCL1, GMFB, PLTP, CELF2, CSF1R, MREG, STEEP1, AKAP12, ORC6, MOB1A, BACH2, CD248, BIRC5, UBFD1, MRPL11, TRAM2, TCF4, ENOPH1, EXOSC5, ZNF552, TACC3, OVOL2, FOSB, ROR1, TRPC1, SFRP1, PPP4C, BUB3, TFEB, ELOVL2, AOC3, CCNA2, TASOR, FERMT2, NR3C1, CHIT1, IFIT1, POLR2H, LMO2, PDE2A, PTPRD, BTN2A1, MFNG, ASCL1, SYNPO, PAFAH1B3, BCCIP, DNM1, LOC728392, TTC28, SLC25A15, RACGAP1, MMRN1, CRY2, COL8A2, DNASE1L3, GSTM5, HTRA1, RBMS1, VEGFC, JPT1, TRIP13, HBB, TTC39A, PDS5A, GSPT1, COL6A2, AGR2, EML1, INHBB, EZH2, EGFL6, STRAP, GLUL, CAMTA2, CBLB, EMC9, LSP1, DCTPP1, HLTF, HECA, PRKD3, EMILIN1, PDHB, RBFOX2, DYNLT1, HPRT1, MEOX2, QDPR, YME1L1, USP7, EHD2, TYW2, TNFSF12, GPNMB, KPNA2, CSRP2, STAMBP, RCAN2, SNRPD3, IFT25, MAGOHB, PEX13, TMEM14A, FRZB, INPP4B, JAM2, MRPS12, CPT2, CDKN3, UBE2D3, H2AX, MN1, PLA2G12A, MLXIP, CBLC, LIMS2, AIMP2, FBLN2, HLA-DMA, ABCC4, NDC80, SPA17, PSENEN, CAVIN3, ACP1, C1S, MRPS35, COQ2, HIVEP2, ARHGAP17, EPCAM, LPIN1, CX3CL1, GINS2, ITGB3BP, KCTD12, TNS2, DHPS, COL16A1, CCT5, UQCRQ, GIPC2, EPS8, CENPF, GID8, HEMK2, CELSR2, ADRA2A, PTRH2, IGF1, ST6GAL1, PDGFRB, CBX3, CRTC3, TENT5A, FXYD5, NTAQ1, NUP37, NFIB, OLA1, ZFP36L2, NME1, SHOX2, ZNF423, TCF7L2, MAGEL2, PIEZO2, TTK, AKR1B1, RMDN1, OLFML3, SPON1, COL3A1, PALMD, CFHR2, TMPO, RCN3, COL14A1, S1PR1, ZEB1, TIMM10B, HMGB3, RARRES2, ATIC, ACAT2, ECI1, BNC2, FAM107A, NCAPG, MEF2A, NR4A1, UTP14A, PPP1R15A, ARHGEF40, H3C4, ABCD3, SLC43A3, GTF2H5, LOX, CA12, CAPRIN2, IGFBP6, SELP, DMAC2L, CXCL12, PDGFRA, HMBS, ID4, PNRC1, FOXM1, KIFC1, RAB11FIP2, SPINK4, SERP1, DKC1, MPP1, SHROOM2, ATAD2, RCBTB2, DLC1, RPN1, SMC2, SOCS5, ADGRF5, DHCR7, DPYSL3, CLEC11A, SIRPA, SPRY2, MYH11, NIT2, NHP2, CDH11, PTPRM, KIF15, COL15A1, OLFML1, MXRA5, MCM2, ARL6IP1, GUF1, PPAT, TMEM97, SLC27A2, CCT2, SPAG5, ETS2, COLEC12, BZW2, RHBDL1, ADA2, ANK2, CLIP3, KCNMB4, NRN1, LIMCH1, EMP1, CAP2, MZT2A, PAICS, CEP68, THSD7A, TIMM23, PKD2, MSH6, ELN, RPA3, LAPTM4B, SYNDIG1, ZNF587B, ARHGAP1, NT5E, MRPL42, ICAM2, PPP1R16B, AQP1, DAB2, COL1A2, TTLL12, ZNF280D, TRIOBP, FGF9, TBC1D2B, SLIT3, COA1, NOC2L, NPM1, TACC1, H2AC4, MSX1, ROBO1, DNAJC12, PTGDS, PLSCR4, FOXO1, FBLN1, NDUFB11, GLT8D2, NID1, F12, APTX, DKK2, GLG1, GAS7, PTGS2, PELI2, ERG, PDPN, RLN2, ABAT, MSMO1, SPATS2L, OLFML2B, PLCL2, MID1, PXMP2, CKS2, GLA, WWTR1, ZFPM2, GSDME, CTPS1, WDR12, NXF1, FANCG, ENPP2, CTSO, TXNIP, POLD2, HOXC6, TSPYL2, RMND5A, SRPK2, PRKD1, MEF2C, ADRB2, SPON2, DTL, HSPB2, AURKB, MAGED2, LAMB1, CDKN1C, PFDN4, TFF1, TCF7L1, MITF, COL5A3, CHORDC1, MEIS1, EGR1, CALHM2, LIMA1, PXDC1, MSN, MECOM, HNRNPAB, NES, SMARCC1, HDHD5, ESR1, HJURP, CENPM, ID1, SNRK, CTSK, ZFHX4, GNG11, DUSP1, SSH1, ZBTB20, TTC23, SFPQ, CD93, LSM4, THBS3, SAC3D1, MCAM, ZWINT, ARPC5L, TIMM17A, TSPAN13, KIF23, MYB, MANF, NOP16, CTDSP1, TBC1D13, CCNB1, IFFO1, COX6C, SHCBP1, PUS7, BHLHE41, ACTA2, GUCY1A1, FOXC1, MCM3, MRPS7, MYBL1, CD200, KERA, MEOX1, CACYBP, PDZRN3, KIF11, FLRT2, RNASEH2A, CCL4, ADD3, MS4A2, FAM149A, DRG1, HEG1, RGL1, PRKAG1, GTPBP4, HOXA10, ELF4, TUBG1, VAT1, CCN1, DESI1, MRPL17, PCLAF, RAD51AP1, PTGFR, ITGA7, POLE2, NR3C2, SRPX, H2AZ1, HOXA5, FOS, PDGFD, HAX1, TK1, DCPH1, MAP1B, CDCA8, ADAMTS5, PECAM1, SUZ12, NDC1, STMN1, FLNC, PIK3IP1, MRPL13, JAM3, SPINT2, ANXA11, DCN, MRPS17, PSMC3IP, GOT2, SLC2A1, PARPBP, IL33, CLDN7, HSD17B11, BTN3A3, RRS1, ZFP36L1, MELK, AHNAK2, ASPM, ITIH5, LHX6, OIP5, DAAM2, ORMDL2, COL6A1, SMCO4, NAP1L3, PRELP, KANK2, ANXA1, ZMAT3, ADARB1, MAP3K3, ADGRL4, CAVIN1, SEC23B, SPRY1, CEP55, PID1, ZFP36, AURKA, TSR1, GULP1, CHEK1

Column: gm550-S3.txt--Symbol
Genes (787): PCNA, COPZ2, FHL1, PTPRD, GDPD5, H2AC4, PLPP1, GGH, OVOL2, MITF, RGL1, MXRA5, VWF, THBS3, JUNB, TSC22D1, YARS2, ADD3, APTX, MAP1B, TSPAN13, SNRK, HLTF, PRORP, FAM107A, COL5A1, HSPA13, KLF6, NR2F2, WDHD1, DIP2C, RELN, PLVAP, CH25H, PTN, ADGRL2, MRPL12, SELP, FEZ1, SNAI2, PRELP, DAB2, TNFSF12, MMP2, DLGAP5, BACH2, LSP1, PPP4C, CCT3, CEP55, H2BC12, PLTP, TIMELESS, SOCS5, UMPS, SRSF4, LAMA2, NAP1L3, ITGB3BP, HDHD5, NUP43, DYNLT1, ST6GAL1, DPYSL2, ARHGAP1, ARL6IP1, MAF, KANK2, SRPX, PXMP2, SYNE3, RFTN1, IQSEC1, PTGER4, CLDN5, CD74, ARID5B, CAMTA2, PER1, MRPL42, GRPEL1, KIF2C, DCTPP1, KCNMB4, GEMIN6, NR3C1, RTL8C, VEGFC, PLAGL1, RBBP8, MXRA8, CELSR1, SRPK2, NT5E, CRYAB, PSENEN, THSD7A, STAB1, COX7A2, HOOK1, MEF2C, FSTL1, ACTL6A, CRTC3, NPTX2, COL1A2, NME5, PACS2, DENND2B, PELI2, NOL11, CCNA2, NDUFA7, ZNF280D, P2RY13, PCOLCE, IFT25, WWTR1, EFEMP2, STAT5A, VRK2, NR4A1, ADGRA2, NCOA1, ISLR, BCCIP, PLXDC1, NXN, TBC1D2B, ACAT2, MRPL3, HS3ST2, TMEM140, FRZB, IGF1, SLC15A3, PNO1, ORC6, OLA1, CHST8, FHOD3, SOBP, CENPU, SRP19, EPAS1, RASL12, GUCY1A1, CCT6A, MLXIP, MRPL13, ABCD3, STAT5B, ITM2A, POLR2K, SPARC, CLIP3, PARVA, PHLDA2, ELOVL2, DPYSL3, EGFL6, RAD51C, CD99, NKAIN1, MANF, AOC3, CD93, TCF7L1, C1R, UQCRQ, EIPR1, JAM3, CHRDL1, NID1, MRPL57, FZD4, GINS2, IL33, LRP1, CLEC11A, ZWINT, GARRE1, SEMA5A, C1QTNF1, SNRPD3, NCAPH, KIF15, ABCB1, TCF7L2, ECI1, ITGA7, POLD2, TNFSF11, PAICS, RBBP7, TMPO, RAD51, PPP1R15A, PIEZO2, MPP1, JPT1, PDE2A, DST, GID8, LHX6, ATP1B2, MRPL11, PLSCR4, NAT1, FCER1A, FOLR2, IGFBP6, CENPN, ABCA6, MME, TCF4, RNF130, CCN5, PDGFRA, CCN2, ADAM12, CBLC, CENPM, ATP5F1C, HEG1, KPNA2, RIPOR1, MN1, CETN2, NXF1, MAGEL2, FMOD, PIMREG, SLIT2, COL14A1, PDGFD, PALMD, NIT2, COQ2, HLA-DMA, YME1L1, H4C2, CD248, RET, PSMG1, NDC1, KLHL3, AKR1B1, ZCCHC14, RPN1, ZFPM2, MRC2, ABAT, LSM3, TRPC1, BUB1B, SNCAIP, PLEKHF1, PPAT, UCK2, ZFP36, HSPB2, TPST1, FBLN2, CDC20, PEX13, MYH10, CFHR2, POLE2, SHROOM2, DDX21, TWIST1, ATP5MJ, DNAJC12, FXYD1, TACC1, ECM2, SKAP2, TTK, UBE2D3, EEF1E1, OLFML3, MRPS17, TRIP10, DYNLT3, AEBP1, WDR12, NOC2L, RMDN1, SLIT3, LRRC32, CKAP2, NRP1, PGR, KDM4B, DIABLO, PER3, MYOM1, ANK2, COL3A1, ATF3, S100A4, SLC25A24, ANXA5, AXL, PDHB, NFIB, TENT5A, MAD2L1BP, SERPINF1, SNX24, TRAM2, EMC6, CXCL12, PLA2G12A, GAS6, GEM, OGN, FLRT2, SLC43A3, MSMO1, PTGFR, SYNDIG1, PCSK5, ADAMTS1, OXSM, ENOPH1, TTLL12, IFIT1, LOC728392, DKK3, NMU, SYNPO, RCBTB2, AHNAK2, MOCS1, SVIL, KERA, PECAM1, ELF4, MYB, TARBP2, SPINK4, ZBTB16, USP14, SRPK1, GJA4, HOXA10, RRM1, ADGRL4, AURKA, ARHGEF40, ASPM, CTDSP1, AKAP12, CD34, PKD2, GALNT12, HOXA5, CPM, INPP4B, DTL, CYB5R3, ETS2, GFPT2, PRKD3, SFPQ, LPIN1, PFDN2, MYO1D, RARRES2, UBFD1, ZCCHC24, SEPTIN11, BMP4, QDPR, TRPS1, RNF144A, MCUR1, ARL3, MINDY1, CCL4, EIF2S2, FAM149A, TNS1, C2orf68, NDN, LAMB1, FOS, MEIS1, BLVRA, URB2, ARPC5L, PROS1, QKI, TK1, BRIX1, AIMP2, CD200, PRC1, RBFOX2, TESMIN, CCNB1, ZEB1, CDCA8, LGMN, HTRA1, ETNK2, BIRC5, MAFB, ASCL1, TYW2, TUBG1, UNG, SFRP4, SHCBP1, GIPC2, MRPS12, ANXA1, PTRH2, TRIM2, DLC1, ZNF331, CDK1, BGN, CDC6, POLR2H, COL16A1, MAD2L1, MID1, GTF2H5, ZNF224, GSTM5, FKBP3, COL5A3, ZNF552, H3C4, ZBTB20, ADA2, FGF9, MYRIP, SMARCC1, SRSF1, RUNX1T1, CPZ, H2AZ1, EPCAM, PRPF40A, EPS8, SH3BP5, PXDC1, PDIA4, SFRP1, NDUFAB1, RASSF2, JUN, MYH11, FAT4, NISCH, SERP1, GOLIM4, DRG1, ITPKB, C3, SERPING1, KIF11, MMRN2, MAP3K3, IL17RB, COL6A2, CACYBP, NIPSNAP1, GAS7, THBD, TFEB, MCAM, DTYMK, NUSAP1, MSX1, SNTB2, APOBEC3B, PPM1F, CCT5, CX3CL1, PAFAH1B3, MRPS35, KIF23, SPON1, ARHGAP17, SLC16A6, MFAP4, OLFML1, IER2, SPINT2, FOXO1, ZNF106, RGS2, MAPT, ISG15, HMMR, KIF4A, EPHA2, GREB1, ATAD2, GPRASP1, TYMS, AP1S1, GRK5, ESPL1, ABCA3, ATXN3, ZFHX4, FXYD6, LDB2, PCMT1, NEK2, NRN1, GLT8D2, RBPJ, SSPN, GLG1, BZW2, CCT2, COX6C, UVRAG, HECA, RPA3, TOP2A, KIF14, SSH1, GINS1, HMBS, CCND2, TIMM10B, EML1, SYNE1, MEOX2, LMO2, PTTG1, TASOR, GMFB, NPM1, HNRNPAB, ZEB2, RBKS, ANGPTL2, WIPF1, MAP4K4, COL18A1, MOB1A, AQP1, ANXA11, GLA, PRKD1, CDC14B, DUSP1, VRK1, CDC25A, FAT1, NHP2, C7, TFF3, COL8A2, TASOR2, CAV1, TGFB1I1, COL21A1, FANCG, LIMS2, MZT2A, RECK, PURA, ADGRF5, PDK3, DZIP1, IFFO1, LOX, CST7, MEOX1, CRISPLD2, TSPAN7, NOP16, NTAQ1, CLEC3B, CHORDC1, EHD2, VAT1, PTGS2, KCTD12, MSN, RARRES1, TBCE, RASIP1, RBMS1, PBK, MTHFD2, ERH, MTX2, MYLK, SLC39A6, ZFP36L2, CPVL, CD83, COA1, COL6A3, RLN2, ACTA2, SLC2A1, NUP155, NUP37, TMEM14A, DCHS1, ELOVL5, ACP1, NME1, BUB3, TSPYL2, MRPS7, FANCI, NCAPG, RMND5A, ATP6V1D, NDUFB11, TOMM70, ROR1, VDAC3, CBLB, NCAPG2, SUZ12, PTGDS, OIP5, KLF9, NES, TAGLN, LAGE3, ANXA9, JCAD, CRY2, CCDC92, PARPBP, CA12, CFH, ORMDL2, ATIC, MAPKAPK2, GULP1, IARS1, C2CD2, OLFML2B, JAM2, BTN3A3, MAP7, FAM114A1, SYDE1, MEIS2, GAS1, STC2, IRS1, DCP1A, GOT2, RACGAP1, PUS7, UBE2V2, DCN, DPT, LUZP1, SNRPD1, FOSB, FNBP1, NPR2, TGFBR2, ID3, NDUFAF4, SPA17, CAPRIN2, SLC4A7, TXN, NDUFB3, SPARCL1, ALDH1A1, ARHGEF10, SAV1, MAGOHB, DENR, H2AX, AGPS, FAP, RUVBL1, BHLHE41, TMEM43, STMN1, HIVEP2, RHBDL1, NUDT21, MCM4, VSTM4, CALD1, SHOX2, HPRT1, MZT2B, CFI, CAVIN3, FUCA1, PTPRM, DCPH1, FLNC, GSPT1, MCM6, HTR2B, C11orf68, PCLAF, CALHM2, TPRKB, TBC1D13, CLU, GTPBP4, FOXM1, CAVIN1, FXYD5, SGK1, PLPP3, TRIP13, MELK, GUF1, PDS5A, MEF2A, TTC28, C1S, CCN1, ACTG2, ZNF587, CCNB2, RCN3, ATP6V0B, HJURP, PID1, ZFP36L1, MFNG, MTIF2, FAM171A1, PDGFRB, ELL3, BIN1, NHERF1, PLCL2, FKBP14, SIRPA, GLRX2, AAGAB, PIGP, EFCAB11, KAT2B, AURKB, MREG, MARCHF5, GORASP1, DNM1, ITSN1, RRM2, FBLN1, VIM, TTC23, TNS2, NEFL, MRPL17, ZMAT3, EMP1, ITIH5, RIOX1, PDGFRL, TSR1, FYN, BMP2, KIFC1, ECT2, S100A10, LPAR1, RABGGTB, IGF1R, POLR1C, RPS6KA2, ZYX, RAPGEF2, ICAM2, USP7, HSD17B11, SIAH2
